Paper: PMC8678082
Source: Rummagene, which extracts columns of genes from supplementary tables. Genes are given as human symbols even where the study used another organism, and not in the table's order.

Column: Table1.DOCX-0-Hotspot_genes
Caption: Click here for additional data file
Genes (18): CCND1, EGFR, BTK, CBL, AR, EZH2, BRAF, ERCC2, CHEK2, FOXL2, DDR2, ALK, CTNNB1, ESR1, FLT3, AXL, CSF1R, ARAF

Column: Table1.DOCX-0-Hotspot_genes_1
Caption: Click here for additional data file
Genes (19): GNAS, MET, MAX, GNAQ, MAPK1, KIT, HRAS, KRAS, MAGOH, MDM4, H3-3A, H3C2, GNA11, GATA2, KNSTRN, KDR, HNF1A, MTOR, MED12

Column: Table1.DOCX-0-Hotspot_genes_2
Caption: Click here for additional data file
Genes (19): ROS1, RHOA, NRAS, MYD88, SMO, SRC, MYC, STAT3, SF3B1, PTPN11, RAF1, RET, RAC1, NFE2L2, PPP2R1A, SMAD4, RHEB, MYCN, SPOP

Column: Table1.DOCX-0-Full-length_genes
Caption: Click here for additional data file
Genes (17): FANCA, ATRX, PALB2, MLH1, FANCI, NBN, CHEK1, MRE11, ARID1A, FANCD2, ATR, CDK12, CDKN1B, CREBBP, ATM, BAP1, FBXW7

Column: Table1.DOCX-0-Full-length_genes_1
Caption: Click here for additional data file
Genes (14): SMARCB1, STK11, RAD50, PIK3R1, POLE, PTEN, SMARCA4, PTCH1, RNF43, SETD2, TP53, PMS2, SLX4, RB1

Column: Table1.DOCX-0-Copy_number_genes
Caption: Click here for additional data file
Genes (16): CCNE1, FLT3, KRAS, MYCN, ESR1, AXL, EGFR, ALK, MYCL, MYC, BRAF, IGF1R, ERBB2, MET, AR, KIT

Column: Table1.DOCX-0-Gene_fusions_inter-_and_intragenic
Caption: Click here for additional data file
Genes (18): ESR1, ERG, JAK2, FLT3, CDKN2A, FGR, AKT2, MET, ALK, EGFR, MDM4, AR, MYB, FGFR1, AXL, MYBL1, BRAF, KRAS

Column: Table1.DOCX-0-Gene_fusions_inter-_and_intragenic_1
Caption: Click here for additional data file
Genes (13): RAF1, RELA, ROS1, PTEN, NUTM1, RAD51B, PIK3CA, RB1, TERT, PPARG, NF1, RET, NRG1
